Paper: PMC8819378
Gene lists read by software from the paper's tables and supplementary files (Rummagene). Names were converted to human gene symbols, whatever the organism studied; row order is not kept.

Column: mmc2.xls-Transcription_Factor_Analysis-Network_Object_Name
Caption: and identified 43 transcription factors that were differentially expressed within our FBSA exposure dataset (**Table S6**)  Table S6. Transcription Factor Analysis (FBSA exposure), related to Figure 1This table shows the results of transcription factor enrichment analysis following developmental exposure to FBSA, analyzed using GeneGo MetaCore software. Actual is the number of network objects in the DEG list that interacted with the specified transcription factor (TF). The number of network objects in the activated DEG list was 1,442, which is less than the total 1,909 owing to the conversion from zebrafish genes to human homologs using the Bioinformatics Resource Manager. R is the number of network objects in the complete dataset (all measured genes, which was 14,300) that interact with the specified TF. Expected represents the mean for the hypergeometric distribution (1,442∗R/14,300). Ratio is the connectivity ratio (Actual/Expected). Z-score is the (Actual-Expected)/sqrt(variance), and p-value represents the probability to have the given Actual value or higher (sorted lowest to highest). Rows with a value in the Input IDs column are TFs that were differentially expressed following FBSA exposure, with log2Fold Change shown in the last column and all q-values < 0.05. Rows without values in the Input IDs column represent TFs that were not differentially expressed but are predicted to regulate genes that were
Genes (148): ZNF281 STAT5A LYAR CXXC1 MTF1 MITF TWIST1 MLXIP NFYB FLI1 ZNF148 TFEB VDR NR3C2 ZEB1 FOXP3 E2F6 NR3C1 MEF2C TFAP4 CEBPG TAL1 YY1 ARNT E2F4 HSF1 KLF8 SMAD3 NKX3-2 SNAI2 NRF1 E2F1 GTF2B TBX21 WT1 TCF12 OVOL1 RORA SOX4 BTG2 MLX NKX6-3 TFE3 RUNX3 EBF1 EGR1 VENTX FOXO1 PPARA KLF15 RARG E2F7 HIC1 MYT1 ARHGAP24 DLX5 LMO2 STAT1 JDP2 SP2 E2F8 TBP TCF3 HMGB1 PATZ1 KLF3 SOX9 EGR3 TAF3 OLIG2 STAT3 AHR AHRR KLF6 ZHX2 NFYA DLX3 USF1 SP4 EPAS1 SMAD2 HOXA5 XBP1 YBX1 BMAL1 PBX1 GRHL2 SATB2 REST SOX2 KLF9 HBP1 MEF2A POU4F2 SPI1 ZBTB18 FOXK2 SRF MYOD1 IRF7 SOX11 NFIC E2F5 SNAI1 NR1H4 PAX8 KLF7 SOX17 SMAD5 RUNX2 BACH1 PBX2 E2F3 CLOCK KLF5 KLF4 CREB1 RXRA SMAD7 CDX1 GLIS1 E2F2 FOXM1 GRHL3 TAF6 TEAD1 FOXO3 PAX5 PURB GLIS3 PER2 SP1 SP3 HIF1A NR4A1 IRF8 CTCF USF2 SMAD4 HMGA2 JUN ARX SIX1 MYC TBX2 TLX1 CIC GATA1

Column: mmc2.xls-Transcription_Factor_Analysis-Input_IDs
Genes (43): MYBL2 KLF3 BTG2 ASCL1 RORA EPAS1 JUNB E2F7 E2F8 REL TFAP2A STAT3 KLF9 DLX3 HBP1 TEF YY1 NFYB SOX11 MYT1 GRHL3 SP3 CEBPD MYC HIVEP1 TBX2 SMAD5 CLOCK ATF3 NEUROG2 TP53 CREM BHLHE40 TCF7L1 CEBPB ATF4 NFYA PURB CEBPA BCL3 NFE2L2 FOXO3 TFAP4
